Paper: PMC9885631
Gene lists read by software from the paper's tables and supplementary files (Rummagene). Names were converted to human gene symbols, whatever the organism studied; row order is not kept.

Column: 13046_2023_2606_MOESM2_ESM.xlsx-TableS3-Table_S3_Differentially_expresssed_gene_sets_for_four_molecular_subtypes
Caption: Stabilized PDCs were seeded in 384-well plates (1000 cells/**2**)  Additional file 2: Table S1. Clinical information and molecular subtypes of 102 lung cancer patients used to obtain PDCs. Table S2. The 48 drugs employed in the screening panel. We refer to the chemical or generic name of the drugs, and the target and class for each drug were classified. Table S3. Differentially expressed gene sets for the four molecular subtypes. Table S4. GSEA results (P < 0.1) using drug-associated gene signatures extracted with a machine-learning approach. Table S5. GSEA results (P < 0.1) acquired from analysis of the upregulated DEGs from four EGFR-TKI treatment groups. Table S6. EGFR-TKI resistance pathway and related gene sets
Genes (272): HPGDS, MAN1C1, TET2, CCL17, INO80D, IRF8, CD27, RCBTB2, SNRK, KLHL6, NAIP, NFAM1, HVCN1, TLR1, GIMAP2, CD300LF, DNAH1, OSCAR, KMO, SAMD3, ANKRD12, CD101, CLEC5A, FAM78A, GPR68, WAS, STAT5A, CLEC4A, PRDM1, PAG1, SP140, TAGAP, S1PR1, TLR2, LRRC25, C19orf38, PDE7A, GNG2, PTPN22, MDM4, GFI1, TXK, SETDB2, SLAMF1, PTGER4, TSPAN32, CR1, ICOS, POU2F2, PDE4B, TPK1, DMXL1, SNX20, WDFY4, AQP9, STK4, CLEC12A, AOAH, SLA, GGTA1, RELT, TIPE2, TMEM106A, SLAMF6, CTLA4, ZNF292, EGR2, LILRB5, TESPA1, SFMBT2, LILRB1, TLDC2, P2RX7, VPS13C, ATP8B4, ZC3H12D, FLVCR2, PPP1R16B, SENP7, CD72, ELMO1, ARHGAP25, APOBR, LILRA5, SIDT2, XYLT1, BCL2, MFNG, IQSEC1, CYSLTR1, UTS2, CD300LB, PYHIN1, NLRP3, CAMK4, FPR1, RASAL3, CIDEB, FLT3LG, LMO2, PIK3AP1, PDE1B, SIT1, CCDC69, RTN1, PLCG2, PTPRO, GAB3, TNFRSF4, KLHL3, PRKCQ, GPR84, LILRB2, KLRK1, PRAM1, SPATA13, SIGLEC9, CCRL2, PVRIG, IL21R, CMKLR1, CBLB, TMEM273, LDLRAD4, CCDC88A, SPN, FMNL3, IRAG2, LILRA6, NFATC2, PSTPIP2, TLR8, IKZF3, IPCEF1, PLXNC1, NDST2, CD22, GIMAP8, INPP4A, GIMAP6, TNF, RUBCNL, NRROS, ATXN1, IRF4, RETN, CXCR3, AMY2B, PLB1, FOXP3, GIMAP7, PLCL2, PTGER2, N4BP2L1, CD226, SNX29, MS4A1, HLA-DOA, CCR5, FGL2, CD8A, ADCY7, ALPK1, MCOLN2, CACNA2D4, RCSD1, CD1C, CD3G, APBB1IP, C16orf54, PSTPIP1, FGD2, FLI1, SLC12A6, CSF2RB, MAP3K3, CD180, ST6GAL1, MYO7A, ARHGEF6, TMEM71, TLR4, COL8A2, IL2RB, TM6SF1, TNFSF12, CD28, TIGIT, CD80, GPR34, SIRPG, TAMALIN, GPR65, GAS7, CFP, TNFSF8, BTK, MATK, PARP15, NIN, IRAK4, KBTBD8, LYL1, ITGA4, ZNF589, IL10, SH2B3, EVI2A, OSM, GPRIN3, FRMD4B, LAT2, JAK2, SUSD3, IL18R1, SLC9A9, CARD9, IQGAP2, KLRB1, SIGLEC7, RASA4, STAC3, TFEC, LY75, CD96, CYP19A1, LGALS2, HLA-DOB, CXCR6, CNTRL, P2RY10, LRRC8C, CXorf65, PDE3B, PRKCB, PRF1, ABI3, PTPN7, CCL23, LY9, GPR132, SIGLEC10, ST3GAL6, GRAP2, ZNF267, VNN2, C11orf21, ABCB1, DOCK8, GNGT2, MRC1, FGD3, PTPRE, CD33, CD300C, PDE6G, SLC8A1, APOBEC3G, RASSF2, ENTPD1, GZMA, LILRB3, MLKL, HECA, PREX1, GZMK, SCIMP, IL12RB1, CARD8, S1PR4, TMEM150B, DPEP2

Column: 13046_2023_2606_MOESM2_ESM.xlsx-TableS3-Unnamed_1
Genes (285): TMEM200B, SLC45A1, MAPRE2, DZIP1L, LPAR5, CYP11A1, INSYN1, KCTD17, TMX4, NLGN2, TAFA3, PYGM, SMG6, DENND1A, CYP2U1, HOGA1, SH3D19, TTC28, STRADB, DIPK2A, EXTL2, SYDE1, STK33, CACHD1, BIVM, PHF23, WBP1L, DNAJB5, TCEAL7, KCTD8, IFTAP, SGCB, TSPAN5, FZD4, GATA5, BBS1, GXYLT2, TANGO6, SSC5D, MSRA, ITIH3, PCDHGC3, EDA2R, COMMD8, HAND2, NEDD4, GALNT9, SNCAIP, MRI1, SYNPO2L, NACC2, GSDMA, GLB1L, PHYHIP, EVI5, CSDC2, LMOD1, LAMA1, NRK, BRD3OS, NALF1, HHIPL1, CLCC1, ZNF827, CAND2, TRANK1, NSG1, HOXA4, ESPNL, CLCN5, DAB1, ZBTB47, MN1, CDK20, KLHL29, CCDC102A, ARMH4, KIF7, LRRN4CL, SHB, CNTNAP1, TANC1, MGAT4C, NACAD, C8orf58, PHACTR1, PLA2R1, DLG4, CLIP3, RAMP2, ABAT, RGS11, MOXD1, DNAJC22, TWIST1, CARNS1, NCKAP5L, ADAMTS7, MEIS3, RECK, SSX2IP, PTPN13, SFRP4, WBP4, EPHX2, SEL1L2, TIPE3, MOSPD2, TNFRSF9, RARB, HOXB4, CCDC8, PDE7B, CDK14, OSBPL1A, GPER1, CLN5, STON1, WTIP, ACTBL2, ARHGEF25, MINPP1, MPP2, NATD1, TLCD5, ADRA1B, NUDT18, HCFC2, TMTC1, KANK1, WDR37, IVD, SLC4A3, SLC30A4, ZFPM2, MOV10L1, GRK5, SLC38A7, PAMR1, RFLNB, SIK2, SUFU, BEGAIN, TBX18, RUSC2, SLITRK4, PTPRQ, PBLD, MAP3K12, THSD1, FBLN5, GATA4, ADAM33, PTCHD4, TMEM240, SH3BP5L, AFP, TBC1D19, PRAG1, PDGFD, ANGPTL1, IQCK, CAP2, SEC14L6, TMEM154, BOK, ANO10, RNF24, FAM53A, HIVEP3, ADGRB2, SUSD1, KCNC4, GNAZ, TLL1, KIRREL3, ACTN2, SERAC1, PIGZ, PDE5A, AS3MT, TBX3, ZMAT3, DRC11, PTPN21, BICC1, PHTF1, JAZF1, DIPK1A, TSHZ3, NPR2, SCD5, NAALADL1, FGFR2, ADAMTS3, LHFPL6, THSD4, DYNC2H1, SGCD, NOX1, TTLL7, BOC, CPPED1, DNMBP, TLN2, POGLUT2, NMT2, CBLN3, ARHGEF40, PBX1, ROR2, NEXN, AVEN, EVC, SHANK1, SLFN12, EPHB6, GLT8D2, AACS, BTBD19, ARMCX1, C22orf15, SPATA18, BDNF, SCARF2, PEAK1, ALKAL2, CCDC74B, LATS2, GPR143, EIF5A2, SLC22A4, DCLK1, PRICKLE2, FRAS1, PRKG1, MB21D2, PCDHGA12, IRAG1, PLPP4, LCAT, NTNG1, GARNL3, MAP3K7CL, GHR, PPP4R4, TENM3, SH3GL3, MSRB3, ARID5B, EPG5, CYTL1, FRMD4A, FBXL7, HSPB2, BNC2, KCNJ8, HACD4, ZCCHC24, TMEM220, SLC35E4, SMO, PRKD1, OR2W3, DOK5, PALM, CCDC81, FBXL2, TRIM5, RAB36, PRUNE2, TMEM37, HSPA2, SRGAP2C, BORCS7, MESD, HOXA2, MAP7D3, PTPRS, ZC4H2, SERP2, SCN8A, RIN1, CHST10, DCBLD1

Column: 13046_2023_2606_MOESM2_ESM.xlsx-TableS3-Unnamed_2
Genes (296): TTK, ABHD10, ORC6, DBF4, DLAT, ARHGAP11A, AGPS, PIGX, NUP160, DSCC1, UPF3B, PNO1, WDHD1, NEMP1, SOWAHC, FIRRM, EXO1, RPS6KB1, NCAPD3, TSR1, XPO5, SMARCC1, IQCB1, RGS20, MIS18A, GNPNAT1, DNAAF5, WDR3, KLHL8, UBXN2A, FAM24B, POLR1B, POLR3A, TUBGCP4, SAAL1, SUZ12, RFWD3, PRR11, CENPH, HASPIN, RSRC1, TFAM, GJC1, METTL8, PAK1IP1, ZBTB33, PPP1R8, AIRIM, RFC3, EP400, TFAP4, WDR4, CHEK1, GMCL1, GPSM2, OSGEPL1, ATAD2, ESPL1, ARHGAP19, OSBPL10, GPN3, SEH1L, TAF1A, HPDL, B4GALNT1, GATC, CDC45, RMI1, TRIM37, APOOL, PHKA1, UNG, RCL1, PRPF4, ORC1, TFB2M, VRK2, NLE1, ANAPC1, CDC25A, RFC5, JADE3, NIF3L1, B3GALNT2, RBBP5, SDE2, TIPIN, RIOK1, WDR5, PUS7, TRIM65, NETO2, CWC22, KIF15, MED1, CNOT9, ZNF280C, FGFR4, CENPK, DNA2, RUMY3, CEP85, ZWILCH, CDT1, RAD54L, BUB1B, MCM10, INCENP, COA7, SGO1, COIL, CSTF2, DEPDC1B, RUMY1, TMA16, MAPK8, OCRL, MSH2, SYT1, LARP1B, TOP3A, BRCA1, CRCP, PRMT3, PRR3, SLC25A32, TOMM70, XRCC2, QSOX2, PHF6, STIL, MDC1, YRDC, SLC25A15, SKA3, NAT10, TUBD1, GINS1, ORC2, FBXO45, SMC3, TGS1, CCDC77, RAD51AP1, CHAC2, UBXN7, OIP5, NIP7, NDC1, NUF2, LIN9, ESF1, RNF168, ARHGEF39, SLC27A5, NUP58, MACIR, BUB1, LCLAT1, CDC5L, LARP4, SAPCD2, RBM28, NEK2, LDLRAD3, CCDC169, SCLY, ARMC1, TBC1D31, INTS7, DTL, WDR75, OBI1, FIGNL1, CAD, KRR1, CHRNA5, MED14, SHMT1, SUV39H1, CHAF1B, CBLL1, CDCA4, UHRF1, MCM8, KIF4A, DNAAF2, GLCE, CELSR3, UTP14A, CENPO, MTIF2, KYAT1, TSN, C5orf34, NUP155, EHBP1, CLSPN, ORC5, ACTR6, CENPA, TRMT5, SENP2, LRP8, WDR43, PRIM1, ACTR3B, ARL6IP6, TIMM8A, DIP2B, HAUS2, AGPAT5, SLC35F2, LRRC58, HLTF, SPIN4, CHAF1A, AHCTF1, TADA2A, PSMC3IP, ZMYM1, EZH2, CENPI, CMIP, PAXIP1, BRI3BP, PPAT, BLM, NUP35, ZC3H8, RUMY2, TADA1, NOP14, MZT1, CHCHD4, EXOSC2, QTRT2, BMS1, NUP188, ZNF367, FANCE, POLR3G, NFXL1, TMEM38B, RRP1B, NOL10, DDIAS, NUP153, RPAP3, AUNIP, SELENOI, ANKRD40, UBAP2, RUMY4, SASS6, TMEM39B, ABCB7, METTL2B, CDC7, RABEPK, MTBP, HAUS6, E2F3, TIMELESS, NSD2, FUBP3, TFCP2, CEP76, CRKL, TEAD4, NOA1, E2F6, PMS1, UGT8, DARS2, NAA35, POLR2D, WDR76, NCAPG2, ADIPOR2, AKAP1, DDX31, NKRF, GTF3C4, RAD54B, USP1, URB2, CKAP2L, SLC16A14, TRMT6, NAA15, PNPT1, PRPSAP2, INIP, CENPL, PUS1

Column: 13046_2023_2606_MOESM2_ESM.xlsx-TableS3-Unnamed_3
Genes (274): SUSD4, PPP1R37, TTC9, PERM1, ATP13A4, PPP1R14C, KDF1, B3GALT4, ZNF747, C11orf52, CPNE4, TFAP2C, YOD1, LMTK3, SAMD12, METTL18, PLAGL2, LZTS3, SH3BGRL2, FUT6, EXPH5, ATP10B, SRCAP, SIPA1L2, ZNF524, CCNO, FN3K, PGP, PRSS16, ENTREP1, MAP7, EFNA3, IRX5, KCNK5, PEX11B, PGCKA1, MPZL3, SAMD10, AXIN1, SLC25A33, NEIL1, ABO, B3GNT8, PLEKHF2, ZNF652, FAM174A, ARHGAP8, PYGO2, SLFN13, GPHRA, ZNF710, TOX3, TRIM41, CDH26, HOXD1, MARVELD3, CABLES2, CLMN, PCSK1N, ARFGEF3, NFKBIL1, PPP2R5A, HNF1B, SNX27, PTK6, ZNF205, FAM47E-STBD1, ZNF354A, NEURL1B, TSLIG3C, NUDT8, FAAH2, SLC15A2, MACO1, PGAP3, CHMP4C, LRRC14, SDR16C5, LIN7B, MPP7, FAM174B, KMT2B, MFSD6L, HAUS5, SHROOM1, NCOA6, PLEKHS1, THRB, RAP1GAP, ARHGEF16, FOXA2, RASEF, SYTL3, ARHGEF19, VPS45, F8, ZNF552, DAPK2, EPB41L5, LYST, C1orf226, INTS15, PEX13, AFTPH, ARHGAP27, ZFP62, FAM89A, TMPRSS13, RNF39, CCDC120, C19orf73, ZNF165, BAIAP3, RORC, KRT10, KLC2, CMTM8, TMEM61, IFNAR2, CIART, TRIM2, RMND5B, EPHA10, FRK, MARVELD2, CDC42BPG, KCTD13, BCL10, IQSEC2, ABHD16B, ZNF398, PRR19, PLEKHG1, RNF208, HTR3A, TMEM53, VWA2, CAMSAP3, LYPD1, WFDC3, KCNC3, DHX34, SLC12A2, GLB1L2, ZNF687, SPIRE2, ZSWIM4, SLC44A3, TACC2, TMEM144, PIP5K1B, SYT17, SMIM1, RANBP17, RAB43, RAB11FIP4, ZNF213, PRMT2IP, CDS1, SLC60A1, ZNF48, RABIF, KLHDC7A, SRSF8, SACK1E, PGBD2, PLEKHG6, MUC15, OVOL2, TMCO4, JADE2, KCNQ3, POLM, ILDR1, POU2AF3, RHBDL1, PEX16, NCALD, WDR91, C2orf68, ELMO3, TMEM92, TMEM186, TIGD6, CCDC97, FHDC1, ZSCAN16, TFCP2L1, DCST2, ESPN, ZMYND15, CFAP221, OSBPL2, NOSTRIN, SPRING1, HOXC10, NOXA1, PFKFB2, FZD5, ABCC6, INHBB, ABCA12, CLDN23, NCMAP, KLC4, UBE2D4, RAPGEF3, EPHA1, C6orf47, SRCIN1, C1orf35, RAB22A, P2RY2, PIK3R3, TMEM79, NAPG, AMN, HES4, DAPP1, GARIN5A, CTPS2, C11orf71, GPATCH1, CC2D1A, GNA14, ARVCF, MAP3K9, PRRG2, MAGIX, SOWAHB, TDRKH, PTPN3, ADCK2, HS6ST2, INSR, C1orf56, RNF223, REPS2, RAD9A, USP43, RNF43, ERLN, TNFRSF10C, WDR55, ARRB1, ATP2C2, ZNF341, TLR5, GUCY1B1, GRHL2, DUSP8, PON3, ARHGAP39, KLHDC9, COG7, LENG1, CELSR1, STS, PITPNM3, FAAH, C1orf210, PLEKHA8, ZNF839, ADCY9, KLC3, PPP1R3D, GPR157, TOP6BL, FAM241B, FBXO34, PDE9A, PWWP2B, FOXC1, FAM47E
